Gene lists read by software from the paper's tables and supplementary files (Rummagene). Names were converted to human gene symbols, whatever the organism studied; row order is not kept.

Genes (13): CEBPB, CTSB, DRAM1, FOSL2, GABARAPL1, HPRT1, JUN, JUNB, MAP1LC3B, PHF23, SQSTM1, TFEB, ULK1
Column: gkaf1317_supplemental_file.xlsx-Supplementary_Table_S1-Supplementary_Table_S1_Primer_sequence_for_qRT-PCR_and_ChIP-qPCR

Genes (217): ACTL6A, ACTR8, AIRE, ALG13, ALKBH2, ARID1B, ARID3C, ARID4A, ARID5B, ATF7IP, ATF7IP2, BCOR, BMI1, BRCA1, BRCA2, BRD2, BRD4, BRD9, BRPF1, CARNMT1, CBX8, CCNC, CDK8, CDY1, CDY1B, CDYL2, CHD4, CHD6, CREBBP, CUL1, CUL5, CXXC1, DAXX, DCAF1, DCAF11, DCAF4L2, DCAF5, DCAF6, DCAF8L1, DNAAF10, DNMT1, DNMT3L, DOT1L, DPF3, DPY30, DTX3L, EHMT2, ELOC, ELP3, EP400, EYA2, EYA4, FAM86B2, FTO, HDAC8, HELLS, HP1BP3, ING3, INO80, INO80D, INTS12, JARID2, JMJD1C, JMJD8, KAT5, KAT6A, KDM1A, KDM1B, KDM2A, KDM3B, KDM4A, KDM4C, KDM4E, KDM5A, KDM5D, KDM6B, KDM7A, KDM8, KMT2A, KMT2B, KMT2C, KMT2E, KMT5B, KMT5C, L3MBTL3, LRWD1, MAX, MBD1, MBD5, MBD6, MBTD1, MED11, MED12, MED13, MED17, MED20, MED21, MED22, MED23, MED24, MED25, MED28, MED29, MED30, MED7, MED8, METTL13, METTL16, METTL17, METTL24, METTL26, METTL6, METTL9, MGA, MIER1, MIER2, MLLT6, MORF4L1, MPHOSPH8, MSL3, NCOA1, NEDD4, NSD2, OGA, PAF1, PAGR1, PARP1, PARP10, PARP14, PARP2, PARP6, PARP8, PHC2, PHF12, PHF13, PHF21A, PHF23, PHF3, PHF7, PICK1, PIWIL4, PKM, POC1B, POLR2D, PRDM10, PRDM9, PRKAB1, PRKAB2, PRMT2, PRMT8, PRMT9, PWWP2A, PWWP2B, PYGO1, PYGO2, RAG2, RBBP4, RBBP5, RBM15, RNF40, RSF1, RUVBL1, RUVBL2, SAP18, SAP30, SETD1A, SETD1B, SETD4, SETD5, SETD6, SETDB1, SGF29, SIN3B, SIRT2, SIRT3, SIRT5, SIRT7, SKIC8, SMARCA2, SMARCA4, SMARCC1, SMARCC2, SMARCE1, SMYD5, SP100, SPOUT1, STK31, TADA2B, TAF1, TAF1L, TAF3, TDRD10, TDRD7, TDRD9, TMT1A, TNKS2, TRIM28, TRIM33, TRRAP, TTLL12, UFL1, UHRF2, USP10, USP12, USP8, WDHD1, WDR48, WDR5, WDR82, YTHDF1, YTHDF2, ZCWPW2, ZFPM1, ZFPM2, ZMYND11, ZNF217, ZNF408
Column: gkaf1317_supplemental_file.xlsx-Supplementary_Table_S2-Unnamed_1

Genes (930): AAK1, ABCA5, ABCC3, ABHD12, ABHD17C, ABHD3, ABHD5, ABL1, ABL2, ABTB1, ACER2, ACVR2A, ADAMTS10, ADARB1, ADCY3, ADGRB2, ADIPOR1, ADRB2, AFAP1, AFF4, AGFG2, AGRN, AHCYL2, AKIP1, AKIRIN1, AKNA, AKR1B1, ALAD, ALPK2, AMIGO2, AMMECR1, AMOTL2, AMPD2, ANKH, ANKLE2, ANKRA2, ANO8, ANTXR1, ANXA4, ANXA5, AP1AR, AP3B2, AP5B1, AP5Z1, APP, ARHGAP1, ARHGAP29, ARHGAP5, ARHGEF28, ARID3A, ARID4B, ARID5B, ARL8A, ARL8B, ARPC5, ARSA, ARSK, ASPHD1, ATF3, ATG7, ATN1, ATOH8, ATOSB, ATP1B1, ATP2A2, ATP2B4, ATP2C1, ATP6AP2, ATP6V0E1, ATP6V1G1, ATXN7, AVPI1, AXL, B3GLCT, B3GNT2, B4GALT5, BACH1, BAMBI, BANP, BAX, BAZ2B, BBC3, BCAR3, BCL2, BCL3, BCL9L, BDNF, BEND6, BET1, BICC1, BICD1, BIRC2, BMP1, BMP2, BMP2K, BMP4, BMP6, BMPR2, BNC2, BPNT1, BRAF, BRD9, BRI3, BSDC1, BSG, BTG3, C15orf40, C1GALT1, C21orf91, C2CD2, C4BPB, C4orf46, C5orf15, CAB39, CACNA2D3, CALU, CAMSAP2, CAPG, CARHSP1, CCDC107, CCDC50, CCDC68, CCDC71L, CCDC82, CCN1, CCN5, CCNL1, CD164, CD24, CD276, CD46, CD59, CD83, CD99L2, CDC14A, CDC25B, CDC42BPA, CDC42EP1, CDC42EP3, CDC42SE1, CDK17, CDK19, CDKN1A, CDKN2B, CDYL2, CEBPA, CEBPD, CEMIP2, CENPB, CEP85L, CERT1, CFAP43, CFLAR, CGAS, CHAC1, CHEK2, CHIC2, CHMP2B, CHMP5, CHPF2, CITED2, CKAP4, CLCN5, CLCN7, CLDND1, CLIC4, CLK1, CLMP, CMIP, CNOT12, CNPY4, CNST, COL12A1, COL5A1, COPA, COQ10B, CORO6, CPEB2, CPEB4, CREBRF, CREM, CRIM1, CRY2, CSGALNACT2, CSNK1E, CSNK2B, CSRNP1, CSRNP2, CSRP2, CST3, CTDSP1, CTDSP2, CTH, CTIF, CTNNB1, CTPS1, CTSB, CTSD, CTSL, CTSZ, CTTNBP2NL, CUEDC2, CUL4B, CUL7, CYB561A3, CYB5B, CYB5R1, CYBRD1, CYP1B1, CYP26B1, DAB2, DDB2, DDR2, DDX60L, DENND10, DENND5A, DHRS3, DISP1, DLG2, DLGAP4, DLX1, DLX3, DMD, DMPK, DNAJC25, DNASE1, DOK1, DPM3, DPYD, DPYSL2, DRAM1, DST, DTNB, DTX3L, DUSP1, DUSP10, DUSP2, DUSP4, DUSP7, DXO, DYRK1A, DYRK2, E2F3, ECE1, EDEM1, EDEM3, EED, EFEMP1, EFNA1, EFNA5, EFNB1, EFR3B, EGFR, EGLN1, EHD2, ELK3, ELK4, ELL, ELOB, EME2, ENAH, ENTPD7, ENTREP1, EPAS1, EPC2, EPG5, EPHA2, ERBIN, ERCC6, ERGIC1, ERMAP, ERMP1, ERP44, ETHE1, ETS2, ETV3, ETV4, ETV6, EVA1C, EVI5L, EXOC6B, EXT1, FAM107B, FAM241A, FAM43A, FAM89B, FAS, FBLN1, FBRS, FBXL18, FBXL5, FBXL7, FBXO10, FEZ2, FGF2, FHIP2A, FHL2, FKBP7, FLCN, FMNL2, FNDC3A, FNDC3B, FNIP2, FOS, FOSB, FOSL1, FOSL2, FOXN4, FOXO1, FOXP1, FRMD8, FSCN1, FSTL3, FTH1, FURIN, FUT8, FXYD5, FZD7, GADD45A, GADD45B, GDA, GDI1, GGCX, GIGYF1, GINM1, GLRX, GM2A, GMIP, GNAI1, GNB2, GNE, GNG11, GNPTAB, GOLGA5, GOLPH3, GOLT1B, GOPC, GPATCH2L, GPCPD1, GPER1, GPRC5A, GPRC5C, GRAMD1B, GRAMD2B, GRB7, GRINA, GSK3B, GSN, GSTM3, GTF2IRD1, GTPBP2, H1-0, H2AJ, H2BC21, H2BC5, HAPSTR1, HAUS6, HBP1, HDAC7, HDHD3, HECA, HEG1, HES1, HES4, HEXB, HHAT, HINT3, HIVEP1, HK2, HM13, HOXA5, HOXC6, HPS3, HPS5, HSPA13, HSPBAP1, HTRA2, ICAM1, IER5, IFNGR1, IGF1R, IGF2R, IGSF8, IKBIP, IL13RA1, IL4R, IL6ST, IMPA2, ING2, ING4, INPPL1, INSIG2, IPMK, IRF1, IRF2BP2, IRF2BPL, ITGA2, ITGAV, ITM2B, ITPKB, ITPR3, ITPRID2, ITPRIP, ITPRIPL2, JAG1, JMJD1C, JOSD1, JUP, KATNAL2, KBTBD2, KCMF1, KCNK1, KCNMB4, KCTD6, KDELR1, KDM3A, KDM6B, KDSR, KHDC4, KHNYN, KIAA0040, KIF27, KIFC3, KIRREL1, KLF3, KLF5, KLF6, KLF9, KLHL2, KLHL20, KLHL21, KLHL24, KLHL35, KMT2D, KRCC1, KRT7, LACTB, LAMB2, LAMP2, LAMTOR1, LDHA, LGMN, LHFPL2, LIMS1, LIMS2, LIN54, LIPA, LMO4, LOXL2, LPCAT1, LPL, LRP1, LRP10, LRRC41, LTBP3, LURAP1L, LY6K, LYPD3, MACF1, MAFB, MAFF, MAFK, MAML3, MANBA, MAP3K1, MAP3K10, MAP3K12, MAP3K20, MAP3K8, MARCKS, MARCKSL1, MARK4, MARVELD1, MAX, MB21D2, MBNL2, MBP, MCAM, MCL1, MDM2, MEF2D, MEGF6, MEX3C, MFF, MFGE8, MGAT4B, MGLL, MIA3, MIB2, MICAL2, MICALL2, MICB, MIER3, MMD, MMP15, MMP24OS, MPPE1, MRAS, MRPL33, MSL1, MSL2, MSMO1, MSN, MT1X, MT2A, MXD1, MXI1, MYL12A, MYL6B, MYOF, N4BP3, NAMPT, NAV1, NCOA3, NCOA7, NDUFA11, NEDD4L, NEDD9, NEK9, NEU1, NFIL3, NFKBIA, NFKBIZ, NIBAN2, NLRC5, NME7, NPC1, NPC2, NR1D1, NR4A1, NRP1, NRP2, NT5E, NTN4, NTPCR, NUAK1, NUAK2, NUCB1, NUCB2, NUDT4, NUPR1, NXNL2, OAS3, ODF2L, ODR4, OSBP2, OSBPL10, OSGIN2, OSTM1, OTUD1, P3H1, P3H4, P4HA1, PABPN1, PALM2AKAP2, PAM, PANK3, PAPPA, PAPSS2, PAQR7, PCGF1, PCGF6, PCNX1, PDE4B, PDIA5, PDLIM7, PEA15, PERP, PEX6, PGAP1, PGM2L1, PGRMC1, PGRMC2, PHACTR2, PHF1, PHF10, PHF13, PHF20, PHF23, PHLDA1, PHLDA2, PHLDA3, PHLPP1, PI4K2A, PI4K2B, PICALM, PIERCE2, PIEZO2, PIGK, PIM1, PIP5K1A, PKD2, PLA2G4A, PLAAT3, PLAC8, PLAGL1, PLEKHA2, PLEKHA5, PLEKHF1, PLEKHG4, PLEKHM2, PLIN3, PLK3, PLOD2, PLPP3, PLRG1, PLSCR1, PLSCR4, PLXNA2, PMAIP1, PML, PNMA1, PNPLA8, PNRC1, PODXL, POFUT2, PPARG, PPIL3, PPM1L, PPP1R15A, PPP1R18, PPP3CA, PRAG1, PRDM1, PRKAR1A, PRKCE, PRNP, PROSER2, PRR5L, PRRG1, PTGES, PTGR1, PTPN12, PTPRF, PTPRJ, PTPRK, PTPRM, PTS, PTTG1IP, PUS10, PVR, PXDC1, PXK, PXN, PYGL, QSOX1, RAB11FIP3, RAB13, RAB21, RAB23, RAB31, RAB32, RAB5IF, RAB8B, RAB9A, RALGAPA2, RAPGEF2, RAPGEF3, RAPH1, RASL11A, RASSF5, RBKS, RBMS2, RCAN1, RCOR3, RDH10, RECK, REEP3, REPS2, REST, RGL2, RGS2, RHBDD2, RHEBL1, RHOBTB3, RHOC, RICTOR, RIOK3, RLF, RNASEH2C, RND3, RNF103, RNF11, RNF144B, RNF145, RNF149, RNF169, RNF19A, RNF19B, RNF213, RNF217, RNF24, RNF44, RP2, RPS27L, RTRAF, RUNX1, S100A11, S100PBP, SAMD11, SAMD4A, SARS1, SASH1, SCD, SDC2, SDC4, SDCBP, SDR16C5, SEC61A2, SECTM1, SELENOF, SEMA3C, SEMA4B, SEMA4C, SEPTIN10, SERINC2, SERPINB5, SERPINH1, SERTAD4, SESN2, SESTD1, SH3BP4, SHB, SINHCAF, SKIL, SKP1, SLC12A4, SLC16A5, SLC17A5, SLC19A2, SLC1A1, SLC22A15, SLC25A25, SLC26A11, SLC27A2, SLC2A13, SLC2A3, SLC30A1, SLC30A7, SLC31A1, SLC35C1, SLC35F3, SLC37A3, SLC38A1, SLC38A7, SLC39A8, SLC44A1, SLC48A1, SLC66A2, SLC6A6, SLCO4A1, SLFN5, SMAD6, SMAD7, SMOC1, SMPDL3A, SMTN, SNAI1, SNAPC1, SNED1, SNX9, SOCS6, SOD2, SOX13, SPDL1, SPIN1, SPRED1, SPRED2, SPRY2, SQSTM1, SRGAP1, SSBP2, SSH1, ST3GAL1, ST6GAL1, STAT1, STAT2, STAT5A, STAT5B, STC2, STIM2, STK17A, STK38, STX11, STX1A, STX3, STX4, STX6, STXBP5, SUCLA2, SUSD1, SUSD6, SYDE2, SYNC, TAB3, TAF13, TANK, TAOK2, TARS3, TBC1D16, TBC1D2, TBX3, TCP11L2, TENT2, TERF2, TEX9, TFAP2C, TFEB, TFRC, TGFB3, TGFBR1, TGIF1, TGOLN2, THBS1, TIMP2, TIMP3, TINCR, TIPARP, TLE6, TM2D1, TMBIM1, TMC7, TMED9, TMEM127, TMEM131L, TMEM158, TMEM167B, TMEM178B, TMEM192, TMEM219, TMEM37, TMEM38A, TMEM39A, TMEM50A, TMEM59L, TMEM65, TMEM87B, TMSB4X, TMTC1, TMX3, TNFAIP8, TNFRSF12A, TNFRSF1A, TNFRSF21, TNFSF9, TNRC18, TNS4, TOB2, TOM1, TOR4A, TPM2, TPRA1, TRAM1, TRAPPC3, TRIB1, TRIB3, TRIM2, TRIM8, TRIOBP, TSLIG1, TTC17, TTC33, TTLL11, TUBA4A, TUBB2A, TUFT1, TULP4, TXNDC12, TXNDC5, TXNIP, TYMP, UAP1, UBALD2, UBASH3B, UBE2A, UBE2H, UGCG, UGP2, UHMK1, ULK1, USP33, UTRN, VAMP2, VAMP4, VASN, VDR, VEGFA, VGLL3, VPS16, WBP1L, WDFY2, WDR31, WFS1, WHRN, WNT5A, XIAP, YAP1, YIPF4, YIPF6, YPEL5, ZBED5, ZBTB1, ZBTB10, ZBTB33, ZBTB38, ZC3H6, ZC3HAV1, ZCCHC17, ZCCHC8, ZDHHC20, ZFAND5, ZFHX3, ZFP36L1, ZIC2, ZKSCAN1, ZMIZ2, ZNF12, ZNF134, ZNF224, ZNF26, ZNF292, ZNF346, ZNF350, ZNF367, ZNF641, ZNF703, ZNF862, ZSCAN30, ZSWIM4, ZSWIM9
Column: gkaf1317_supplemental_file.xlsx-Supplementary_Table_S5-Unnamed_8

Paper: PMC12684386
